Paper: PMC12065174
Gene lists read by software from the paper's tables and supplementary files (Rummagene). Names were converted to human gene symbols, whatever the organism studied; row order is not kept.

Column: 12887_2025_Article_5694.nxml-Table_1-Gene_Mutation
Genes (6): NF1 NF2 RB1 TSC1 TSC2 VHL
